Gene lists read by software from the paper's tables and supplementary files (Rummagene). Names were converted to human gene symbols, whatever the organism studied; row order is not kept.

Genes (4): CTLA4, BTK, TNFRSF13B, LRBA
Column: ALL-74-376.nxml--Unnamed_0

Paper: PMC7463038
